Paper: PMC12149383
Gene lists read by software from the paper's tables and supplementary files (Rummagene). Names were converted to human gene symbols, whatever the organism studied; row order is not kept.

Column: 43556_2025_283_MOESM1_ESM.xlsx-Supplementary_Table_1-Unnamed_8
Genes (34): F12 KNG1 LMAN1 SERPINC1 ITGB3 RUNX1 ITGA2B ABCG8 F10 SLFN14 FGG PROC WAS TUBB1 F5 PLAU ACTN1 F11 GNE PROS1 FGA F7 STIM1 ADAMTS13 JAK2 NBEAL2 GFI1B F8 VWF THBD F2 SERPINE1 MYH9 F9
